Paper: PMC10577533
Gene lists read by software from the paper's tables and supplementary files (Rummagene). Names were converted to human gene symbols, whatever the organism studied; row order is not kept.

Column: ACEL-22-e13955-s001.docx-0-Protein
Caption: cross‐sectional NP testing outcome sample and incident dementia outcomes sample are provided in Figure **S1**  Appendix S1  Click here for additional data file
Genes (77): ADA, ARTN, AXIN1, CCL11, CCL13, CCL19, CCL2, CCL20, CCL23, CCL25, CCL28, CCL3, CCL4, CCL7, CCL8, CD244, CD274, CD40, CD5, CD6, CD8A, CDCP1, CSF1, CST5, CX3CL1, CXCL1, CXCL10, CXCL11, CXCL5, CXCL6, CXCL8, CXCL9, DNER, FGF19, GDNF, HGF, IFNG, IL10, IL10RA, IL10RB, IL12B, IL13, IL17A, IL17C, IL18, IL2, IL20RA, IL2RB, IL33, IL4, IL5, IL6, IL7, KITLG, LIF, LIFR, LTA, MMP10, NGF, NRTN, NTF3, OSM, S100A12, SIRT2, SLAMF1, STAMBP, SULT1A1, TGFA, TNF, TNFRSF11B, TNFRSF9, TNFSF10, TNFSF11, TNFSF12, TNFSF14, TSLP, VEGFA

Column: ACEL-22-e13955-s001.docx-1-Protein; ACEL-22-e13955-s002.xlsx-Tab1_NP_model1_2-variable; ACEL-22-e13955-s002.xlsx-Tab2_Dem_model1_2-variable; ACEL-22-e13955-s002.xlsx-Tab3_SA1-variable; ACEL-22-e13955-s002.xlsx-Tab4_SA2-variable; and 1 more
Caption: cross‐sectional NP testing outcome sample and incident dementia outcomes sample are provided in Figure **S1**  Appendix S1  Click here for additional data file
Genes (59): ADA, AXIN1, CCL11, CCL13, CCL19, CCL2, CCL20, CCL23, CCL25, CCL28, CCL3, CCL4, CCL8, CD244, CD274, CD40, CD5, CD6, CD8A, CDCP1, CSF1, CST5, CX3CL1, CXCL1, CXCL10, CXCL11, CXCL5, CXCL6, CXCL8, CXCL9, DNER, FGF19, HGF, IFNG, IL10, IL10RB, IL12B, IL17C, IL18, IL6, IL7, KITLG, LIFR, LTA, MMP10, NTF3, OSM, S100A12, SLAMF1, STAMBP, TGFA, TNF, TNFRSF11B, TNFRSF9, TNFSF10, TNFSF11, TNFSF12, TNFSF14, VEGFA
